Source: Rummagene, which extracts columns of genes from supplementary tables. Genes are given as human symbols even where the study used another organism, and not in the table's order.

Genes (871): AAK1 AAMP ABCA2 ABCA7 ABCC8 ABHD14A ABHD16A ABL1 ACAT1 ACIN1 ACP2 ACTG1 ACTR10 ACTR1A ACVR1B ADA2 ADD1 ADGRL1 ADIPOR1 AFDN AFF1 AGO1 AGO2 AGRN AHCYL1 AHSA1 AKAP9 AKR1A1 AKT2 ALDH1A1 ALKBH7 ALPK3 AMFR AMPD2 ANAPC13 ANKRD10 ANO9 ANXA5 ANXA6 ANXA7 AP1B1 AP1G2 AP1S1 AP2M1 AP2S1 AP3D1 APH1A APLP2 APOE ARF4 ARFGAP1 ARFGAP3 ARGLU1 ARHGEF10L ARID3A ARID4B ARL1 ARL6IP1 ARL6IP4 ARMCX2 ARMCX3 ARPP19 ARVCF ASCC3 ASH1L ASXL1 ATN1 ATOX1 ATP1B1 ATP5F1B ATP5F1E ATP5IF1 ATP5MC2 ATP5ME ATP5MF ATP5MG ATP6AP2 ATP6V0B ATP6V0E1 ATP6V1A ATP6V1E1 ATP6V1F ATP6V1G1 ATP6V1H ATRAID B2M BASP1 BAZ1B BAZ2B BCAP31 BCAR1 BCKDHA BCL9L BEX2 BEX3 BEX4 BICD1 BICDL1 BPTF BRD1 BRI3 BRSK2 BRWD3 BTBD2 BTG2 BTG3 BUD31 C18orf32 C19orf53 C1QL1 C2CD5 CACFD1 CACUL1 CADM1 CADPS CALB2 CALCOCO2 CALM2 CAMK2N1 CAND1 CAPNS1 CAPRIN2 CAPZA2 CBFA2T2 CBFA2T3 CCDC124 CCDC14 CCDC6 CCDC8 CCDC92 CCNL1 CCNL2 CCSER2 CD2AP CD59 CD63 CD81 CD99 CDC73 CDCP1 CDH1 CDK4 CDK5RAP3 CELF3 CEP126 CERS2 CFAP20 CHD4 CHD7 CHGB CHMP1B CHMP2B CIC CIRBP CKB CLASRP CLIP2 CLPTM1L CLSTN3 CLU CNBP CNDP2 CNNM2 CNPPD1 COA3 COL27A1 COPA COPG1 COX14 COX16 COX6A1 COX6C COX7A2 COX7A2L COX7C CPE CPEB4 CPNE3 CREBBP CREBZF CSNK1D CSNK1E CSNK2A2 CSTB CTCF CTNND1 CTSA CYB5R1 CYC1 CYSTM1 CYTH1 DBNL DCAF8 DCP1A DCX DDOST DDRGK1 DDT DDX1 DDX17 DDX27 DENND2A DIDO1 DLG4 DLG5 DMAC1 DMWD DNAJC5 DOCK6 DPP7 DSTN DUSP1 DVL1 DYNC1I2 DYNC2I1 ECHS1 EDIL3 EEF2 EHMT1 EI24 EID1 EIF3D EIF3H EIF3L EIF4A1 EIF4G1 EIF4H ELFN2 ELMO2 EMC1 EMC10 ENOPH1 ENPP2 EP300 EPHX1 EPM2AIP1 EPS8L2 EPSTI1 ERC1 ERG28 ERGIC2 ESYT1 ETFB EXOC7 FADS2 FAF1 FAM168B FAM193B FAM199X FAM222A FBRS FBRSL1 FBXL3 FBXO2 FBXO21 FBXO7 FBXW7 FGF13 FIS1 FLYWCH2 FMNL2 FNBP4 FOS FOXP1 FOXP4 FTH1 FUBP1 FUCA1 FUNDC1 FUS FXYD6 GABARAP GALNT1 GATA4 GCA GCG GCH1 GCK GET3 GFPT1 GGA2 GGNBP2 GHITM GINM1 GIPR GLB1 GLG1 GMPPB GNAI1 GNAI2 GNAO1 GNAQ GNB2 GNG10 GNL3 GNPAT GOLT1B GON4L GORASP2 GPC3 GPRASP2 GPRC5C GPS1 GPX4 GRIA3 GRIPAP1 GSE1 GSS GSTA4 GSTM3 GTF2F1 GTPBP6 H1-0 H2AJ H2BC21 HACD3 HARS1 HBS1L HDAC6 HDGF HDGFL2 HECTD4 HINT1 HINT2 HIPK2 HM13 HMGCL HMGXB4 HNRNPA2B1 HNRNPD HOOK2 HOOK3 HSBP1 HSD17B4 HSD17B8 HSF1 HSP90AA1 HSP90AB1 HSP90B1 HSPA5 HSPA8 HSPE1 ID1 IDH1 IDI1 IDS IER2 IFI27L2 IFT22 IGBP1 IGF2BP2 IL13RA1 INPPL1 INSM1 INTS1 IRF6 IRF9 ISCU ITGA3 ITGAV ITM2B ITPR3 JAZF1 JMJD1C JUN JUND KANSL1 KCNJ6 KDELR1 KHDRBS1 KHDRBS2 KIAA1671 KIDINS220 KIF12 KIF1A KIF21A KIFC3 KLC2 KLHDC8B KMT2C KMT2D KSR1 L1CAM LAMA5 LAMP2 LAMTOR1 LAMTOR2 LAPTM4B LATS1 LDHB LENG8 LGALS3BP LINGO1 LIPA LLGL2 LMAN1 LMNB2 LONP1 LRBA LRP5 LRPAP1 LRRC4B LSM7 LUC7L LUC7L2 LUC7L3 M6PR MAB21L4 MAD2L2 MAGED1 MAGED2 MAGEF1 MAGT1 MAN2A1 MAN2A2 MAP7D1 MARCHF6 MARCHF9 MARCKS MAST3 MAT2A MDH2 MDM4 MED25 MEIS1 MEX3D MFAP4 MGST3 MIDN MIF MINK1 MKLN1 MLLT6 MLXIPL MORF4L2 MPC1 MPV17 MSL1 MT-ATP6 MT-CO1 MT-CO2 MT-CO3 MT-CYB MT-ND1 MT-ND2 MT-ND3 MT-ND4 MT-ND4L MT-ND5 MT-ND6 MTCH1 MTCH2 MTCL3 MUS81 MVB12B MYG1 MYH14 MYO18A MYO1C NAA20 NCOA4 NCOR1 NCOR2 NCSTN NDFIP1 NDRG3 NDUFA1 NDUFA2 NDUFB11 NDUFB2 NDUFB7 NDUFB9 NDUFC1 NDUFC2 NDUFS7 NECAB3 NECAP1 NECTIN1 NEDD8 NENF NEU1 NEURL4 NF1 NHSL3 NIPBL NIPSNAP3A NKX2-2 NONO NOP10 NOP53 NPC2 NRCAM NREP NRG1 NSD1 NUDC OARD1 ONECUT2 ORMDL3 P2RX4 P4HA2 PABPC1L PAFAH1B3 PAPOLA PARD3B PARM1 PATJ PATZ1 PAXBP1 PCBD1 PCDH1 PCED1A PCGF3 PCLO PCNT PCSK1 PCYT2 PDXK PEF1 PELI3 PFDN5 PFN2 PGAP4 PGCKA1 PGLS PGRMC2 PHC2 PHF2 PHF3 PI4KA PIK3C2A PILRB PIP4P1 PJA2 PKD1 PKD2 PKIB PKN1 PLCB4 PLCXD1 PLEC PLEKHA6 PLEKHG3 PLEKHH1 PLXNB2 PMAIP1 PMPCB PNISR PNPLA2 PNPLA7 PODXL2 POLR2G POLR2L POM121 PPL PPP1R10 PPP1R1A PPP1R37 PPP4R2 PPT1 PRAF2 PRCC PRDX2 PRDX4 PRDX5 PRKAR1A PRKAR2A PRMT1 PRNP PROC PROSER3 PROX1 PRP4K PRPF38A PRPS1 PRR12 PRRC2A PRXL2A PSAP PSENEN PSMB1 PSMB2 PSMB4 PSMB6 PSMD11 PSMD2 PSMD3 PSME1 PSMF1 PSPC1 PTBP3 PTMS PTPN1 PTPRN2 PTTG1IP QDPR QPCT QPRT QRICH1 RAB11A RAB18 RAB1A RAB1B RAB25 RAB2A RABAC1 RABEP1 RABGAP1L RABGGTB RABL6 RACK1 RAD23A RALGPS1 RANBP3 RAP1GAP2 RASGEF1B RBM10 RBM15B RBM28 RBM33 RBM39 RBM47 RBM6 RDH10 RDH11 RERE RGL2 RGL3 RGS2 RHPN1 RIMBP2 RNASE4 RNASEK RNF208 RNF40 RNF7 RNF8 RNH1 RRAGA RRBP1 RSRP1 RTCA RTN3 RTRAF S100A10 SAFB SAFB2 SAP18 SBNO2 SCAF1 SCAMP2 SCARB2 SCG5 SCGN SCP2 SCRIB SDCCAG8 SEC13 SEC23B SEC62 SELENOH SELENOS SELENOW SEPHS2 SERINC1 SETD5 SF3B5 SGPP2 SH3BGRL SH3KBP1 SH3PXD2A SIPA1L3 SKI SLC25A1 SLC25A13 SLC25A3 SLC25A5 SLC29A1 SLC35B1 SLC37A4 SLC4A2 SLC4A8 SLC75A1 SLC9B2 SLC9D1 SMAD2 SMAP1 SMARCA4 SMC5 SMDT1 SMG5 SMIM26 SMPD1 SNF8 SNRPB SNRPN SNU13 SOX4 SOX5 SPAG9 SPCS1 SPECC1L SPG7 SPIN1 SPINDOC SPOPL SPPL2B SRC SREBF2 SRF SRI SRM SRP9 SRPRA SRSF4 SRSF5 SRSF8 SSBP4 SSR4 SSTR1 STAT6 STK25 STMN1 STOML2 STX16 STX1A STX2 STXBP1 STXBP2 STXBP4 SUGP2 SUN2 SUPT16H SUPT5H SURF4 SVIP SYAP1 SYMPK SYNGAP1 SYNRG SYT13 SYT7 TAPBP TAX1BP3 TBC1D9B TBCB TBL1X TCAF1 TCEAL3 TCF25 TCP1 TEAD1 TERF2IP TIA1 TIMP1 TLE1 TM9SF2 TM9SF3 TMCO1 TMEM106B TMEM132A TMEM14A TMEM175 TMEM176A TMEM181 TMEM205 TMEM208 TMEM37 TMEM41B TMEM9 TMSB4X TMUB1 TNK2 TNPO2 TNRC6A TNS3 TOMM7 TPGS1 TPM1 TRAK1 TRAP1 TRAPPC4 TRAPPC5 TRIM46 TRIOBP TRIP12 TRIR TRO TRPM7 TRPT1 TSPAN13 TSPAN3 TSPAN7 TSPYL1 TSR3 TTC14 TTC17 TTC3 TTC7B TTLL3 TTLL5 TTR TUBA1B TUBA4A TUBGCP2 TUBGCP6 TUSC3 TUT4 TXLNA TXNIP UBB UBE2H UBE2J2 UBE2Z UBR4 UBXN1 UBXN6 UFC1 UFM1 UNC13A UNC80 UQCC2 UQCRC1 UQCRFS1 USF2 USP11 USP3 USP34 VASP VBP1 VIL1 VMP1 VPS13A VPS13B VPS13C VPS35 VPS41 VPS52 VSTM2A VTA1 WBP2 WDR74 WDR83OS WFDC2 WIZ WNK1 WNT4 WSB1 XBP1 XKR7 XRN1 YIF1A YIPF6 YTHDC1 ZC3H15 ZC3H7B ZER1 ZFAND2B ZFC3H1 ZFP36L2 ZMYND8 ZNF251 ZNF292 ZNF414 ZNF516 ZNF609 ZNF638 ZNF664 ZNF821 ZNF84 ZRANB2
Column: media-13.xlsx-Sheet1-MDA5_E627_-_Ctrl_vs_CVB3_24_h

Genes (1919): AAK1 AARS1 ABAT ABCA3 ABCA5 ABCD3 ABCF1 ABHD12 ABHD14A ABL1 ABLIM1 ACACA ACAT2 ACE ACHE ACLY ACP2 ACSF2 ACTB ACTG1 ACTR1A ACTR1B ACTR2 ACVR2B ACYP2 ADA2 ADAMTS2 ADAR ADCY1 ADCY6 ADGRG1 ADGRL1 ADIPOR1 ADSL AFF4 AFTPH AGA AGAP1 AGO2 AGPAT2 AGPAT3 AGRN AGT AGTRAP AHCY AHDC1 AHR AHSA1 AIG1 AKAP11 AKAP17A AKR7A2 AKT3 ALDH9A1 ALG12 ALG13 ALS2 AMBRA1 AMDHD2 AMPD2 ANAPC15 ANAPC16 ANAPC5 ANK2 ANK3 ANKFY1 ANKIB1 ANKRD11 ANKS6 ANO8 ANXA5 ANXA6 AP2M1 AP3D1 APC APEH APIP APLP1 APMAP APOBEC3F APOC3 APOE APOL2 APOL6 APOOL APPBP2 APPL1 AQP3 ARAF ARAP1 ARB2A ARF4 ARF5 ARFGAP2 ARFGEF2 ARFGEF3 ARGLU1 ARHGAP6 ARHGEF10L ARHGEF11 ARHGEF12 ARHGEF16 ARHGEF18 ARHGEF2 ARHGEF40 ARID3B ARID4B ARIH1 ARIH2 ARL15 ARL16 ARL2 ARL2BP ARL3 ARL4D ARL5B ARL6IP4 ARL6IP5 ARL8A ARLN ARMCX1 ARMCX2 ARNT ARPC2 ARPC4 ARPP19 ARRDC1 ARRDC4 ASAH1 ASAP1 ASB1 ASCC2 ASL ASS1 ATG101 ATG2A ATOSA ATP13A3 ATP1B1 ATP1B2 ATP5F1D ATP5F1E ATP5MC2 ATP5ME ATP5MG ATP5PB ATP6AP2 ATP6V1A ATP6V1H ATP9A ATRNL1 ATXN2 ATXN7L3B AZI2 AZIN1 B2M B4GALT3 B9D1 BACE1 BAG1 BAG6 BAHD1 BAK1 BANF1 BAP1 BAZ1B BAZ2A BAZ2B BBC3 BBX BCAR1 BCAR3 BCAS4 BCAT2 BCL2L1 BCL7A BCL7B BCL9L BET1L BEX1 BEX2 BHLHE40 BICDL1 BLCAP BLOC1S1 BLTP2 BLTP3A BLZF1 BMF BOD1 BPNT2 BRD2 BRD3 BRD4 BRD7 BRF1 BRI3 BRI3BP BRPF3 BRWD3 BSG BSN BST2 BTG1 BTG2 BTN3A2 C12orf57 C12orf75 C19orf12 C19orf53 C1QL1 C1orf122 C1orf198 C1orf52 C21orf58 C22orf42 C2CD4A C6orf62 CABIN1 CACNA1C CACNA1H CACNA2D1 CACNA2D2 CADM3 CADPS CALB2 CALD1 CALM3 CALR CAMK2N1 CAMLG CAMTA1 CANT1 CAPN1 CAPNS1 CARM1 CASC3 CASD1 CASK CASTOR2 CBFA2T2 CBFA2T3 CBLN1 CBR1 CBX4 CBX5 CBX6 CC2D1A CC2D1B CC2D2A CCDC149 CCDC167 CCDC50 CCDC9 CCDC92 CCDC97 CCNB1IP1 CCNC CCND1 CCNG1 CCNI CCNL2 CCNY CCT6A CD164 CD24 CD276 CD36 CD47 CD63 CD68 CD74 CD81 CD99 CDC42BPB CDC42EP3 CDC42SE1 CDC50B CDCP1 CDH17 CDK12 CDK16 CDK18 CDK2AP1 CDK5RAP2 CDKN1A CDKN1B CDS2 CEACAM1 CEBPG CEBPZOS CEP350 CERK CERS2 CETN2 CFAP298 CFL1 CFL2 CGGBP1 CGN CHCHD5 CHD7 CHDH CHFR CHGA CHID1 CHLSN CHMP1A CHMP2A CHMP3 CHMP5 CHMP7 CHORDC1 CHP1 CHST12 CHST8 CIRBP CITED2 CIZ1 CKAP4 CLASRP CLCN3 CLCN5 CLCN7 CLDN7 CLEC16A CLINT1 CLIP2 CLIP3 CLMP CLN3 CLN6 CLN8 CLSTN1 CLSTN2 CLSTN3 CLU CLUH CMPK2 CMTM4 CMTR1 CNGA3 CNGA4 CNIH2 CNP CNTNAP2 COA3 COA4 COA8 COL27A1 COL4A5 COL5A2 COLGALT1 COMMD6 COMMD7 COPA COPG2 COPS3 COX16 COX17 COX4I1 COX7A2 COX7A2L COX7C CPD CPE CPEB2 CPNE1 CPNE3 CPQ CRAMP1 CREB1 CREBBP CREBL2 CREBRF CREBZF CRELD1 CRK CRKL CRMP1 CRTC2 CRTC3 CRYBA2 CSDE1 CSK CSNK1A1 CSNK1G2 CSNK2A2 CSRNP2 CSTF2T CTBP2 CTNNBIP1 CTSA CTSB CTSD CTSL CTSZ CTXN1 CUL3 CUL4B CUL7 CWC15 CXCL16 CXXC1 CXorf38 CYB5R3 CYTH1 CYTH2 DAB2IP DACH2 DAGLA DAP3 DAXX DBNL DBP DCAF15 DCAKD DCDC1 DCP1A DCTN1 DCTN2 DCTN3 DCUN1D3 DCX DCXR DDB1 DDIT3 DDIT4 DDOST DDR1 DDRGK1 DDT DDX39A DDX46 DDX56 DDX6 DDX60 DDX60L DEDD DEDD2 DENND11 DGAT1 DGAT2 DGCR2 DGKQ DHCR24 DHRS2 DHRS7 DHX16 DHX38 DICER1 DIP2C DIPK2A DISP3 DLG4 DMAC2L DNAJA1 DNAJA3 DNAJB1 DNAJB11 DNAJB2 DNAJC5 DNALI1 DNASE2 DNM2 DNMT3A DNPEP DOT1L DPF2 DPP7 DPYSL2 DST DSTN DTX1 DTX3L DUS1L DUSP1 DVL1 DYNC1H1 DYNC1I2 DYNC1LI2 DYNLL2 DYNLRB1 DYRK2 DZIP3 E2F4 ECE1 ECHS1 ECI1 ECI2 EDA EDEM2 EDIL3 EEF1A2 EEF1B2 EEF1G EEF2 EEIG1 EFHC1 EFNB1 EFNB3 EFR3A EGR1 EHMT2 EID1 EIF1 EIF1AD EIF2AK2 EIF2S3 EIF3A EIF3F EIF3H EIF3L EIF4A2 EIF4A3 EIF4B EIF4E2 EIF4E3 EIF4EBP1 EIF4EBP2 EIF4G2 EIF5 ELAPOR1 ELF1 ELF3 ELF4 ELL2 ELMO1 ELOVL5 EMC10 EMC4 EML2 EML6 ENPP2 ENSA ENTPD6 EP300 EPB41 EPB41L3 EPCAM EPHX1 EPHX2 EPM2AIP1 EPN1 EPSTI1 ERAP1 ERBB3 ERF ERLIN1 ESD ESYT2 ETNK1 ETV6 EVA1B EVL EXD2 EXOSC6 EXT1 EXTL3 EZR FAM131A FAM181B FAM20B FAM222A FAM234A FAM3C FAM53C FAR1 FARP1 FARSA FASN FAXC FBH1 FBRSL1 FBXL12 FBXL17 FBXO25 FBXO42 FBXO44 FBXO9 FBXW4 FBXW5 FBXW7 FCGRT FDFT1 FEM1B FGF14 FGFR4 FHIP2B FIS1 FKBP10 FKBP9 FLCN FLII FLNB FLOT1 FLYWCH2 FMO5 FMR1 FNBP4 FNIP1 FNIP2 FOCAD FOS FOXA1 FOXJ2 FOXK1 FOXK2 FOXP1 FOXP4 FOXRED2 FSTL5 FUBP3 FURIN FXYD6 FYCO1 FYRD1 GABARAP GABRB3 GALK2 GALNT2 GALT GATA4 GATD1 GBA1 GC GCC1 GCHFR GDF15 GDI1 GFPT1 GGA2 GHITM GINM1 GIPR GIT1 GLA GLIS2 GLMP GNA13 GNAQ GNB1 GNG10 GNG2 GNG4 GNL2 GNL3L GNPTG GOLGA3 GOLGA7B GOLM2 GOLPH3 GOSR1 GPBAR1 GPBP1 GPBP1L1 GPC1 GPD1 GPD2 GPKOW GPR180 GPRIN1 GPSM1 GRAMD2B GRAMD4 GRINA GRK5 GRN GSDMD GSK3A GSK3B GSTA4 GSTP1 GTF2A2 GTPBP1 GTPBP2 GUSB GYG2 H1-0 H1-2 H2AJ H2BC21 H3-3A HACD3 HADHA HAGH HBP1 HBS1L HCFC1 HCFC1R1 HDAC1 HDDC2 HDGFL3 HDHD5 HDLBP HEATR5B HECA HELZ2 HERC2 HERC5 HERC6 HERPUD1 HEXB HEXD HEXIM1 HINT1 HIP1R HIPK2 HIPK3 HIRA HMBOX1 HMGCR HMGCS1 HMGN3 HNF4A HNRNPF HNRNPLL HNRNPUL1 HOXB2 HPN HPS1 HS6ST1 HSD17B14 HSD17B4 HSF1 HSH2D HSP90AA1 HSP90AB1 HSP90B1 HSPA1A HSPA1B HSPA5 HSPA9 HSPB1 HSPD1 HSPH1 HTATIP2 HTATSF1 HTRA1 HTT HUWE1 HYOU1 ID2 IDI1 IDS IER2 IER3IP1 IFI27 IFI30 IFI35 IFI44 IFI44L IFI6 IFIH1 IFIT1 IFIT3 IFIT5 IFITM3 IFNGR2 IFT22 IGBP1 IGF2BP2 IGFBP2 IGSF1 IGSF8 IL17RC ILK ILRUN IMP3 INA INF2 INHBA INO80 INO80D INPP4A INPP5A INS INSR INTS15 INTS3 INTS7 IP6K1 IREB2 IRF2BP2 IRF9 IRGQ IRS2 IRX1 ISCU ISG15 IST1 ITGA3 ITGAV ITM2B ITM2C ITPKC ITPR3 JADE2 JARID2 JMY JOSD1 JUN JUNB JUND KALRN KANSL1 KANSL3 KAT6A KATNAL1 KCNC3 KCNH2 KCNJ11 KCNMA1 KCNS3 KCTD12 KCTD16 KCTD2 KDELR1 KDM2A KDM5A KDM5C KDM6A KEAP1 KHSRP KIAA0232 KIAA0408 KIAA0513 KIAA0586 KIAA1191 KIAA1217 KIAA2013 KIF12 KIF16B KIF1C KIF3B KIF5C KIFAP3 KLC2 KLF3 KLF6 KLHDC10 KLHDC2 KLHDC3 KLHDC8B KLHL24 KMT2D KRT18 KRTCAP2 LAGE3 LAMB1 LAMP1 LAMP2 LAMTOR4 LAP3 LAPTM4A LARP1 LASP1 LATS1 LDHB LEMD2 LEPROTL1 LETMD1 LGALS3BP LGALS8 LGMN LHPP LIMA1 LIMD1 LLGL2 LMBR1 LMF2 LMNA LMNB2 LMO4 LMX1B LNPEP LONP1 LONRF2 LOXL4 LPCAT1 LPIN2 LRATD2 LRCH1 LRCH2 LRIG2 LRIG3 LRP1 LRP1B LRP3 LRPAP1 LRRC37B LRRC41 LRRC47 LRRN2 LRSAM1 LSAMP LSR LSS LY6E LZTS2 M6PR MACF1 MACO1 MACROH2A2 MAD2L1BP MAF MAFB MAFG MAGED1 MAGED2 MAGT1 MALSU1 MAML3 MAN1A2 MANEAL MAP1B MAP1LC3A MAP2 MAP2K2 MAP2K4 MAP2K7 MAP3K10 MAP3K11 MAP3K12 MAP3K15 MAP3K4 MAP4K4 MAP7D1 MAPK1 MAPK4 MAPK8IP1 MAPRE3 MARCHF8 MARK1 MARK2 MAVS MAX MBTPS1 MCC MCF2L MCL1 MCRIP1 MCTS1 MDH2 MDK MED13 MED15 MED8 MEF2D MEPCE MESD MEST METRN METTL9 MFAP4 MFSD6 MGAT1 MGAT4A MGAT4B MGLL MGRN1 MGST2 MGST3 MIA2 MIA3 MIB1 MICOS10 MID1IP1 MIDEAS MIER1 MINDY2 MIPOL1 MKNK2 MLF2 MLLT1 MLLT3 MLLT6 MMAB MMP15 MMP24OS MOCS2 MOGS MORC2 MOV10 MPC1 MSI2 MSL2 MSN MSRA MT-ATP6 MT-CO1 MT-CO2 MT-CO3 MT-CYB MT-ND2 MT-ND3 MT-ND4 MT-ND4L MT-ND5 MTA1 MTA2 MTCH1 MTCL3 MTDH MTSS1 MTSS2 MUC3A MUL1 MVB12A MVB12B MVD MVK MX1 MX2 MXRA7 MYBBP1A MYD88 MYDGF MYEF2 MYG1 MYL6 MYL6B MYO16 MYO18A MYO1D MYO6 MYO9B MYRF N4BP1 N4BP2L2 NACC1 NADK NAPA NAV1 NAXE NBEA NBEAL2 NCKAP5L NCKIPSD NCLN NCOA1 NCOA3 NCOA6 NCS1 NCSTN NDUFA10 NDUFA13 NDUFA2 NDUFA5 NDUFAF3 NDUFAF8 NDUFB5 NDUFB7 NDUFC2 NDUFS1 NECAB2 NECTIN2 NECTIN3 NEDD8 NEFM NEK7 NETO1 NEU1 NEURL1 NEURL1B NFATC2IP NFATC4 NFE2L1 NFE2L2 NFKBIA NFKBIL1 NFKBIZ NGRN NHERF1 NHERF2 NHSL1 NHSL3 NINJ1 NIPBL NIPSNAP2 NKX6-1 NLGN2 NLRC5 NMRAL1 NMT1 NOP53 NOSIP NPDC1 NPLOC4 NR1D1 NR1D2 NR2F1 NR2F6 NR3C1 NR4A1 NR4A2 NR4A3 NRAS NRBP1 NRDC NREP NRSN2 NRXN1 NSA2 NSD1 NSMCE3 NSMF NT5C3A NT5DC2 NUB1 NUCB1 NUCB2 NUDC NUDCD3 NUDT3 NUDT9 NUFIP2 NUMA1 NUP210 NUTF2 NXPE3 OAS1 OAS2 OAS3 OAZ2 OCIAD1 OCLN OGA OGFR ONECUT2 OPTN ORAI2 OS9 OTUB1 OTUD5 OXA1L OXCT1 P3H3 P4HB PACSIN3 PAF1 PALM2AKAP2 PAM PAM16 PANK3 PAPSS2 PARD3B PARK7 PARP10 PARP12 PARP14 PARP9 PARVB PATL1 PATZ1 PBX1 PBX2 PBXIP1 PCBD1 PCDH17 PCDHA4 PCDHB5 PCGF2 PCGF5 PCMTD1 PCNT PCNX2 PCSK1 PCSK2 PCYOX1 PDGFA PDIA3 PDIA5 PDIA6 PDK2 PDLIM4 PDZD8 PEBP1 PEG10 PELP1 PERP PFDN2 PFDN5 PFN1 PGAP3 PGD PGLS PGRMC1 PHACTR4 PHC2 PHF1 PHF10 PHF11 PHF12 PHF21A PHF3 PHGDH PHKA2 PHKB PHPT1 PI4KA PI4KB PIAS4 PIK3AP1 PIP4K2C PIP5K1C PIR PITPNA PITPNM2 PITRM1 PKN1 PLA1A PLA2G12A PLAAT3 PLAGL1 PLAGL2 PLCB4 PLD5 PLEC PLEKHG6 PLEKHM2 PLOD1 PLPP3 PLSCR1 PLXDC2 PLXNA1 PLXNC1 PML PMVK PNPLA7 PNPT1 PNRC1 PODXL2 POFUT2 POGK POLDIP3 POLR1D POLR2A POLR2H POLR2I POLR2L POLR3A POR PPFIBP2 PPIB PPID PPIF PPL PPM1K PPP1CA PPP1R15B PPP1R37 PPP1R3C PPP1R9B PPP2R3B PPP2R5B PPP2R5D PPP3CB PPP6C PPT1 PRDX2 PRDX5 PRDX6 PREB PREPL PRKACA PRKAR1A PRKAR2A PRKD2 PRKDC PRMT2IP PROSER1 PROX1 PRPF3 PRPF39 PRPF8 PRR12 PRR14 PRRC2A PRRG2 PRUNE2 PSD PSD4 PSMB1 PSMB10 PSMB5 PSMB8 PSMB9 PSME1 PSME4 PTBP3 PTK2B PTMS PTPA PTPN12 PTPN9 PTPRF PTPRN2 PTPRS PTPRT PTS PTTG1IP PWWP2A PYGB PYGO2 QARS1 QDPR QKI QPCT QTRT1 RAB11FIP1 RAB11FIP3 RAB13 RAB1A RAB25 RAB26 RAB2A RAB3B RAB3C RAB3D RAB3IL1 RAB4A RAB5C RAB8A RABAC1 RABGAP1L RABGGTB RABL6 RACK1 RAD51D RALGPS1 RANBP9 RANGAP1 RAP2C RAVER1 RBCK1 RBM15 RBM15B RBM3 RBM47 RBP1 RCAN2 RCAN3 RCN1 RDH11 REEP1 REEP5 REPIN1 RERG RETREG2 RETREG3 REXO1 REXO2 REXO4 RFFL RFX3 RFX5 RGL2 RGMA RGS2 RGS4 RGS6 RHOA RHOB RHOG RIC8A RIGI RIMBP2 RIMKLB RING1 RIPK1 RITA1 RMND5A RMND5B RNASE4 RNASEK RNF10 RNF11 RNF130 RNF167 RNF187 RNF19B RNF208 RNF213 RNF31 RNF4 RNF43 ROCK1 ROCK2 RRBP1 RSAD1 RSAD2 RSF1 RTL5 RTL8B RTL8C RTN3 RTN4 RTN4RL2 RTRAF RUBCN RUFY3 RUNDC3A RUSC1 RUSF1 RXRA RYBP S100A10 S100A13 S100A6 S100PBP SAE1 SAMD9 SAMHD1 SAP30L SARM1 SAT1 SAT2 SBK1 SC5D SCAF1 SCAMP2 SCAMP4 SCAMP5 SCARA3 SCARB1 SCARB2 SCCPDH SCD SCG2 SCG3 SCGN SCLT1 SCMH1 SCNM1 SCP2 SDC4 SDF4 SDK1 SDK2 SDR39U1 SEC11A SELENOH SELENOI SELENOK SELENOM SELENON SELENOP SEMA3A SEMA5A SEPHS2 SEPTIN11 SERF2 SERINC3 SERINC5 SERP1 SERPINA10 SERPINI1 SERTAD2 SERTM2 SESN2 SESTD1 SEZ6 SEZ6L SF3A1 SF3A2 SF3B3 SFI1 SGCB SGCD SGSM2 SH2B1 SH3BGRL3 SH3BP5L SH3GL1 SH3GL2 SHANK2 SHB SHC1 SHFL SHISA5 SHROOM3 SHTN1 SIL1 SIM1 SIPA1L1 SIX2 SLAIN2 SLC10A3 SLC12A7 SLC18A1 SLC20A1 SLC25A14 SLC25A28 SLC25A3 SLC25A39 SLC25A44 SLC25A5 SLC25A6 SLC26A11 SLC27A4 SLC29A1 SLC29A4 SLC2A11 SLC2A13 SLC2A4RG SLC30A9 SLC35B1 SLC35F5 SLC35F6 SLC38A2 SLC38A3 SLC38A7 SLC39A1 SLC39A3 SLC39A7 SLC3A2 SLC41A1 SLC43A2 SLC43A3 SLC49A4 SLC4A8 SLC50A1 SLC7A2 SLC7A5 SLC9A7 SLC9D1 SLFN5 SMAD3 SMAD4 SMAD7 SMARCA1 SMARCA4 SMARCAD1 SMARCD1 SMARCD2 SMCR8 SMDT1 SMG5 SMIM29 SMIM32 SMIM7 SMPD1 SNAP29 SND1 SNF8 SNPH SNRK SNRNP200 SNRPN SNW1 SNX1 SNX15 SNX6 SNX9 SOCS6 SORBS3 SORL1 SOS2 SOX4 SP1 SP100 SP110 SP140L SPATC1L SPATS2L SPCS1 SPECC1L SPEG SPEN SPG7 SPIN1 SPINT1 SPINT2 SPR SPTAN1 SPTBN1 SPTBN4 SQSTM1 SRC SRCAP SREBF2 SRF SRP68 SRP9 SS18 SSBP4 SST SSTR1 ST6GAL1 STAT1 STAT2 STAT3 STAT5B STAT6 STK11 STK24 STK39 STMN2 STMP1 STON2 STRAP STRIP1 STRN4 STUB1 STX12 STX17 STX4 STX5 STXBP5L SUMO2 SUMO3 SUSD6 SVBP SYAP1 SYNGAP1 SYNRG SYT13 SYT17 SYT4 SYT5 SYT7 SYTL1 TAB2 TADA2B TAF10 TAF4 TAGLN3 TAOK1 TAP1 TAP2 TAPBP TASOR TBC1D13 TBC1D15 TBC1D20 TBC1D2B TBC1D4 TBCB TBCC TCEAL4 TCEAL5 TCERG1 TCN2 TCOF1 TDRD7 TENM1 TENT5A TESK1 TEX2 TEX264 TFRC TGFBR1 TGFBRAP1 THAP11 THOC5 THRA TIAL1 TICAM1 TIGD5 TIMM10 TIMM13 TIMM17B TIMM44 TIMP2 TIPARP TLK2 TM9SF1 TM9SF3 TM9SF4 TMBIM1 TMCO1 TMED1 TMED4 TMED8 TMED9 TMEM109 TMEM127 TMEM129 TMEM130 TMEM132A TMEM140 TMEM14A TMEM167A TMEM179B TMEM185A TMEM214 TMEM219 TMEM238 TMEM33 TMEM50A TMEM62 TMEM63B TMEM63C TMEM9 TMPRSS6 TMSB10 TMSB4X TMUB1 TNFRSF1A TNFSF10 TNR TNRC18 TOLLIP TOM1L1 TOMM20 TOMM6 TOMM7 TOMM70 TOR3A TP53 TP53BP2 TPGS1 TPH1 TPP1 TPRA1 TRAFD1 TRAPPC13 TRAPPC9 TRIB1 TRIB3 TRIM14 TRIM21 TRIM25 TRIM33 TRIM5 TRIM56 TRIM8 TRIM9 TRIP12 TRIQK TRO TSC22D2 TSC22D3 TSC22D4 TSHZ1 TSHZ2 TSPAN3 TSPAN7 TSPYL1 TSPYL4 TSR3 TTC28 TTC3 TTC39B TTR TTYH3 TUBA1A TUBA1B TUBA4A TUBB2A TUBB2B TUBB3 TUBB4B TUBGCP2 TUSC3 TWF2 TXLNA TXNDC5 TXNIP TXNL4A TXNRD1 U2AF1L4 UBA52 UBA6 UBA7 UBAC1 UBAC2 UBAP1 UBC UBE2A UBE2E1 UBE2H UBE2I UBE2L6 UBE2QL1 UBE2V1 UBE3C UBE4A UBE4B UBL3 UBN1 UBR5 UBXN2A UCK1 UCP2 UFC1 UFM1 UGDH ULK1 UNC13A UNC13B UNC50 UNC80 UNC93B1 UQCRB URGCP USF2 USH1C USO1 USP18 USP22 USP25 USP3 USP30 USP34 USP6NL USP9X UTP6 UVRAG UXT VAMP8 VANGL2 VARS1 VAT1 VAV2 VCF2 VIL1 VIM VLDLR VPS13C VPS26B VPS26C VPS35L VPS39 VPS52 VPS53 VPS54 VPS72 VRK3 VWA5B2 WASF2 WASHC4 WASL WBP2 WBP4 WDFY1 WDR13 WDR73 WDR74 WDR83OS WEE1 WHAMM WHRN WIPF2 WIPI2 WIZ WNK1 WNT4 WSB2 WSCD2 XAF1 XBP1 XIAP XKR7 XPO7 XRN1 XRRA1 YBX1 YEATS2 YIPF2 YJU2B YPEL2 YPEL5 YWHAE YWHAQ YWHAZ YY1 ZBTB20 ZBTB33 ZBTB4 ZBTB45 ZBTB47 ZBTB7B ZC3H15 ZC3H4 ZC3HAV1 ZCCHC2 ZCCHC24 ZCCHC3 ZDHHC18 ZDHHC9 ZFAND1 ZFAND2B ZFAND3 ZFHX3 ZFP36 ZFP36L2 ZFP91 ZFTA ZFYVE27 ZFYVE9 ZKSCAN1 ZMAT3 ZMIZ2 ZMYM3 ZMYND11 ZNF263 ZNF264 ZNF282 ZNF3 ZNF362 ZNF410 ZNF444 ZNF592 ZNF608 ZNF609 ZNF618 ZNF687 ZNF703 ZNF706 ZNF768 ZNF783 ZNF841 ZNFX1 ZNRF2 ZRANB1 ZSWIM9 ZXDC
Column: media-13.xlsx-Sheet1-MDA5_946T_-_Ctrl_vs_IFNa_48_h

Genes (769): ABCA5 ABCF1 ABHD15 ACIN1 ACTG1 ACTN1 ADAM10 ADD1 ADGRF3 ADRA2C AGPAT1 AGRN AGT AHR AIP AKAP11 AKT1 AKT3 ALG13 ALKBH5 ANKFY1 ANKRD17 ANXA5 APC APLP1 APOA1 APOC3 APOE APOL6 ARF1 ARGLU1 ARHGAP35 ARHGDIA ARHGEF10L ARID3A ARID3B ARL2 ARL2BP ARL4D ARL6IP4 ARMCX1 ARPC1B ARRDC3 ASCC2 ASCC3 ASH1L ATG13 ATOSA ATP5MC2 ATP6AP1 ATP6V0A1 ATRNL1 AURKAIP1 B3GNT8 BBLN BCAM BCL2L1 BCL7A BCL9L BICD2 BORCS5 BPNT2 BRI3 BRWD1 BSG BTF3L4 BTG2 C18orf32 C1QL1 C21orf58 C2CD4A CABIN1 CACNA2D1 CACUL1 CADM4 CALM3 CALR CAMSAP2 CAMSAP3 CAPN2 CAPNS1 CARHSP1 CASD1 CBFA2T3 CBX4 CCDC106 CCDC124 CCDC92 CCNC CCND2 CCNI CD151 CD276 CD320 CD63 CD68 CD74 CD99 CDC50B CDK16 CDKN1C CFL1 CFL2 CHFR CHGA CHGB CHLSN CHMP1A CHMP4B CHPF CHTOP CIZ1 CKB CLIP2 CLIP3 CLN3 CLPP CLTA CLU CLUH CMTM4 CNBP COASY COL6A1 COLGALT1 COPA COX16 COX8A CREBBP CREBZF CST3 CSTB CSTPP1 CTNNBIP1 CTNND2 CTSA CTSD CUEDC2 CXXC5 DAP DCUN1D3 DCXR DDB1 DDIT3 DDOST DDR1 DDX17 DDX24 DDX39A DDX54 DEAF1 DENND2A DGKQ DHDDS DMAC2L DMTN DNAJA2 DNAJA3 DNAJB1 DNAJB2 DNAJC5 DNM2 DPP7 DPY30 DRAP1 DTX3L DUSP1 DUSP26 DVL1 DVL3 DYNLRB1 ECHS1 EDEM2 EEF1B2 EEF1G EEF2 EFHD2 EGR1 EIF1 EIF2AK2 EIF2S3 EIF3F EIF3H EIF3K EIF4E2 EIF4G2 EIF4H ELF3 ELL2 EMC10 ENO1 ENSA EPSTI1 ERF ERO1A ETFB EVA1B F10 F5 FAAP20 FAM168B FAM171A2 FAM174C FAM181B FAM222A FAM3A FAM50A FARSA FASN FBH1 FBL FBLL1 FBRS FBXL15 FBXL16 FBXL17 FBXO2 FBXO44 FBXO46 FBXW4 FBXW5 FCGRT FDFT1 FEM1B FKBP8 FLCN FLYWCH2 FOS FOXA1 FOXK1 FOXP4 FTH1 FTL FXYD6 FYRD1 GAA GAB2 GADD45GIP1 GAMT GAREM2 GATA4 GATAD2A GCG GCNT1 GHITM GLA GNAQ GNAZ GNB1 GNB2 GNPTG GOLM1 GOLM2 GPBAR1 GPR107 GPR119 GPRASP1 GPS1 GPS2 GPX4 GRHPR GRINA GRN GSK3B GTF2F1 GTF3C3 GTPBP6 GUSB H1-0 H1-10 HACD3 HAGH HCFC1R1 HDGF HERC6 HES6 HEXIM1 HIGD1A HIRA HMG20B HMGCR HMGCS1 HNF4A HNRNPC HNRNPU HPS1 HS6ST1 HSD17B4 HSF1 HSP90AA1 HSP90B1 HSPA1A HSPA1B HSPA8 HUWE1 IARS2 IDH1 IER2 IFI30 IFI35 IFI6 IFIH1 IGFBP2 IGFBP5 INS INSIG1 INSM1 INTS1 IRF2BP1 IRF2BPL IRF9 IRX1 ISCU ISG15 ISOC2 IST1 ITM2C IWS1 JAZF1 JUN JUNB JUND KAZN KCNJ11 KCTD12 KDM5B KIAA2013 KIF1A KIFAP3 KLC2 KLF6 KMT5B KRT18 LAMP1 LAMTOR1 LAMTOR4 LAPTM4B LBR LGALS3BP LIMK1 LLGL2 LMNA LMNB2 LMX1B LONP1 LPIN2 LRATD2 LRP11 LRP5 LRPAP1 LRRC4B LRRC59 LSM4 LSR LUC7L2 LY6E LZTS2 MAB21L4 MAF MAFB MAGED1 MAML3 MANEAL MANSC1 MAP2K2 MAP3K4 MAP6 MAP7D1 MAPK8IP2 MAPKAPK2 MARCHF4 MARCHF6 MARCKS MARCKSL1 MARK1 MBD3 MBTPS2 MCL1 MCOLN1 MEGF8 MEST MEX3C MEX3D MFAP4 MGAT4A MICAL1 MID1IP1 MIF MKNK2 MLLT1 MLLT3 MMGT1 MMP24OS MORC2 MORF4L2 MPRIP MPST MT-ATP6 MT-CO1 MT-CO2 MT-CO3 MT-ND3 MT-ND4 MT-ND6 MTCH1 MTCL3 MTSS1 MTSS2 MXD4 MYD88 MYEF2 MYL6B MYO18A MYO1C MYRF NAA10 NACC1 NADK NAPA NDFIP1 NDN NDUFA10 NDUFA5 NDUFAB1 NDUFV2 NECTIN1 NECTIN2 NECTIN3 NEU1 NFKBIL1 NGRN NHERF1 NHERF2 NHSL3 NICOL1 NME2 NOP53 NOVA2 NR2F1 NR4A1 NR4A2 NR4A3 NRSN2 NRXN1 NUCB1 NUCLEOLIN NUDC NYAP1 OAS1 OAZ1 OCIAD1 OGA OGFR ONECUT2 OS9 OTUD5 P3H3 P4HA2 PACSIN3 PAGR1 PANK3 PAPOLA PARP12 PARP9 PBX1 PBXIP1 PCBP1 PCDHB2 PCGF2 PCLO PCMTD1 PCNX2 PCSK1N PDGFA PDLIM4 PET100 PFN2 PGAP3 PGLS PHLDA3 PIAS4 PIN1 PINK1 PITPNA PITPNM1 PITPNM2 PKIG PKN1 PLD3 PLEC PLIN3 PLSCR1 PNRC1 PODXL2 POLR1D PPM1K PPP1R1A PPP1R37 PPP1R9B PPP6R1 PREB PREPL PRKCSH PRKD2 PRMT2IP PROC PROX1 PRPF39 PRPS1 PRRC2A PRXL2A PSMC5 PSMD3 PSMD7 PSME4 PSPC1 PTBP1 PTK7 PTMS PTOV1 PTPRN PTPRN2 PTPRU PWWP3A PXN PYGO2 QPRT QTRT1 R3HCC1 RAB12 RAB13 RAB15 RAB1A RAB39B RAB3IL1 RAB5A RAB5C RANGAP1 RANGRF RAP1GAP2 RBCK1 RBM25 RBM47 RCN1 REC8 REEP5 RELCH RERG RETREG2 RGL2 RHBDD2 RHOC RHOD RIC3 RIMBP2 RNF187 RNF213 RNH1 RNPEPL1 ROCK1 RPRD1A RPRD2 RRBP1 RSAD1 RTL8C RTN3 RTN4RL2 RTRAF RXRA S100A11 S100A6 SAMD4B SCAF1 SCAF8 SCARA3 SCARB1 SCCPDH SCG3 SCGN SDC3 SDF4 SEC24B SELENON SENP6 SERBP1 SERP1 SERTAD2 SERTM2 SETD1B SF3A1 SF3A2 SF3B5 SH2B1 SH3GLB1 SH3KBP1 SHARPIN SHB SHFL SHISA5 SIX2 SKIC3 SLC10A3 SLC12A7 SLC16A9 SLC25A22 SLC35B1 SLC43A1 SLC6A6 SMIM32 SMOX SNF8 SNRNP27 SNRPN SNTA1 SOD2 SOX4 SP3 SPHK2 SPINDOC SPINT1 SPINT2 SPTBN1 SREBF2 SRF SRP9 SRPRA SSBP4 SSRP1 SST STARD10 STAT1 STAT2 STAT6 STK24 STK25 STMN2 STUB1 SULF2 SUMO3 SUN2 SYNGAP1 SYT7 TACO1 TAP2 TASOR TATDN2 TAX1BP3 TBC1D16 TBCC TBL1X TBL1XR1 TCERG1 TENT5A TESK1 THAP11 THOP1 TIAL1 TIGD5 TLE5 TM7SF2 TM9SF3 TMCO1 TMED4 TMEM120A TMEM132A TMEM183A TMEM190 TMEM200C TMEM238 TMEM37 TMSB10 TMSB4X TMUB1 TNIP1 TOLLIP TOMM70 TOX3 TPD52L2 TPGS1 TRAF7 TRAPPC5 TRIB1 TRIM14 TRIM25 TRIP12 TRNP1 TSC22D3 TSHZ1 TSPAN3 TSPAN7 TSPYL1 TSR3 TSSC4 TTC3 TTC9 TTR TTYH3 TUBA1B TUSC1 TUSC3 UAP1 UBA52 UBE2D3 UBE2H UBE2L6 UBE2Q1 UBE2QL1 UBE2R2 UBE3C UBL3 UBL7 UBN1 UBR5 UBXN1 UBXN6 UFM1 ULK1 UNC119 UNC13B UNC5D USF2 USP18 USP9X VAC14 VAMP2 VASP VAT1 VEGFB VGF VIL1 VMA22 VPS28 VPS53 VPS54 VRK3 VTN VWA1 WASL WDR24 WDR26 WDR33 WHAMM WIPI2 WIZ WSB1 XRCC1 XRRA1 YJU2B YPEL2 YWHAE YY1 ZBTB46 ZC3H7B ZCCHC3 ZFHX3 ZFP36L2 ZFTA ZMYM2 ZNF219 ZNF254 ZNF362 ZNF414 ZNF444 ZNF467 ZNF579 ZNF703 ZNF706 ZNF768 ZSCAN18
Column: media-13.xlsx-Sheet1-MDA5_946T_-_Ctrl_vs_poly_I_C_48_h

Paper: PMC12776413 (part 12 of 14)
